Paper: PMC11853831
Gene lists read by software from the paper's tables and supplementary files (Rummagene). Names were converted to human gene symbols, whatever the organism studied; row order is not kept.

Column: jir-18-2583.nxml-Table_1-Gene
Genes (5): ALOX5 FCGR3A GAPDH IL4R TCTN3
